Paper: PMC6421882
Gene lists read by software from the paper's tables and supplementary files (Rummagene). Names were converted to human gene symbols, whatever the organism studied; row order is not kept.

Column: cmar-11-2139.nxml--Gene
Caption: Primer sequencesc-MycPTENTP53HIF1AENO1LDHAGLUT1PKM2GAPDH
Genes (9): MYC, PKM, TP53, PTEN, SLC2A1, GAPDH, HIF1A, ENO1, LDHA
